Source: Rummagene, which extracts columns of genes from supplementary tables. Genes are given as human symbols even where the study used another organism, and not in the table's order.

Genes (240): ABCA13, ABHD4, ABHD5, AEBP1, AHNAK, AHR, AIF1L, ALOX5AP, AMPD3, ANKRD22, ANPEP, ANXA3, APMAP, APOL6, ARG1, ARID5B, B4GALT5, BST1, BST2, C1QTNF4, CA4, CACNA2D2, CALR, CAPN3, CAV1, CBX2, CD19, CD34, CD38, CD44, CD79A, CD96, CD99, CDA, CDIP1, CEACAM1, CEACAM6, CEACAM8, CIMAP1B, CKB, CMPK2, CNRIP1, CNST, COL17A1, CPA3, CPNE3, CPXM1, CXCL10, CYSTM1, DDX60, DDX60L, DEFA3, DEPTOR, DHCR24, DTX3L, DYSF, EEF1B2, EGFL7, EIF2AK2, EMP1, ENTPD7, EPSTI1, F13A1, FASN, FCER1A, FSCN1, FUOM, GATA2, GBP1, GBP5, GCA, GDF11, GIMAP6, GLT1D1, GPA33, GPR153, GYG1, HDC, HELZ2, HERC5, HERC6, HK3, HLA-DOA, HLA-DPB1, HMGN3, HNRNPA1, HP, HPGD, HPGDS, HSPB1, HSPG2, IFI35, IFI44, IFI44L, IFI6, IFIH1, IFIT1, IFIT3, IFIT5, IFITM1, IGF2R, IKZF2, IL1B, IL1RAP, IL27RA, IL33R, IL5RA, INHBA, IRF7, IRF9, ISG15, ISG20, ISYNA1, JUP, KBTBD7, KIT, KLF9, KLHDC7B, LAMB2, LAP3, LAPTM4B, LGALS1, LMNA, LMO4, LRFN4, LRG1, LRRC4, LTA4H, LTK, MAN1A1, MARCKSL1, MARVELD1, MCU, MEGF9, MEST, MGAM, MMP25, MOV10, MPL, MPO, MS4A2, MS4A4E, MTSS1, MX1, MYADM, NCAM1, NCF2, NEURL1B, NID1, NLRC4, NPR3, NPW, NRGN, NT5DC3, OAS1, OAS2, OAS3, OASL, OLFM4, ORM2, PADI4, PARP1, PARP12, PARP14, PARP9, PDLIM1, PIEZO1, PIM1, PLXNB2, PLXND1, PODXL2, PPM1M, PRKX, PSMB9, PSME2, PSTPIP1, PTGIR, PTPN22, PTPRJ, RAB31, RASA4B, RIGI, RNF213, RSAD2, RTP4, S1PR1, SAMD9, SAMD9L, SAMSN1, SCRN1, SERPING1, SHANK3, SHISA5, SIGLEC6, SIRPB1, SLC25A1, SLC45A3, SLCO4C1, SLFN11, SMTNL1, SNX10, SORT1, SOX4, SP110, SPATC1L, SREBF2, SRM, STAT1, STAT2, STOM, SUSD3, TACSTD2, TAGLN2, TAP1, TAP2, TESPA1, TFF3, TMEM154, TMEM170B, TMIGD2, TNFRSF21, TPPP3, TPSAB1, TPSB2, TPSD1, TRIM22, TSPAN7, TSPO, TTYH3, TUBA4A, TUBB6, TYMP, UBE2L6, UGCG, UGT2B11, USP18, VIM, WDR49, XAF1, ZBTB16
Column: 41408_2024_1144_MOESM3_ESM.xlsx-Table_S2-Unnamed_1

Genes (266): ABCB1, ABL1, ANKRD26, APC, ARID1A, ARID1B, ARID2, ARID5B, ASXL1, ASXL2, ATG2B, ATM, ATRX, B2M, BACH2, BCL10, BCL2, BCL6, BCL7A, BCOR, BCORL1, BIRC3, BLM, BPGM, BRAF, BRCA1, BRCA2, BRIP1, BTG1, BTG2, BTK, CALR, CARD11, CBL, CBLB, CBLC, CCND1, CCND3, CCR4, CD28, CD58, CD79A, CD79B, CDC25C, CDC50A, CDKN1A, CDKN1B, CDKN2A, CDKN2B, CDKN2C, CEBPA, CHD2, CHD8, CIITA, CNOT3, CREBBP, CRLF2, CSF1R, CSF3R, CSMD1, CSNK1A1, CTCF, CUX1, CXCR4, CYLD, DDX3X, DDX41, DIS3, DKC1, DNM2, DNMT3A, DNMT3B, DTX1, DUSP2, EBF1, EED, EGFR, EGLN1, EGR1, ELANE, EP300, EPHA7, EPOR, ETNK1, ETV6, EZH2, FAS, FAT1, FAT4, FBXO11, FBXW7, FGFR3, FLT3, FOXO1, FYN, GAB2, GATA1, GATA2, GATA3, GFI1, GNA13, GNAI2, GNAS, GNB1, GSKIP, H1-2, H1-3, H1-4, H1-5, HAX1, HLA-A, HLA-C, HLA-DMB, HNRNPK, HRAS, HUWE1, HVCN1, ID3, IDH1, IDH2, IGLL5, IKZF1, IKZF2, IKZF3, IL7R, IRF2BP2, IRF4, IRF8, ITPKB, JAK1, JAK2, JAK3, JUNB, KDM6A, KIT, KLF2, KLHL6, KMT2A, KMT2B, KMT2C, KMT2D, KRAS, KRT20, LCOR, LMO2, LTB, LYN, MAP2K1, MAPK1, MAX, MCL1, MED12, MEF2B, MFHAS1, MPL, MTOR, MYC, MYCN, MYD88, MYOM2, NF1, NFE2, NFKBIA, NFKBIE, NOTCH1, NOTCH2, NOTCH3, NOTCH4, NPM1, NRAS, NSD2, NT5C2, P2RY8, PALB2, PAX5, PDGFRA, PDGFRB, PDS5B, PHF6, PIGA, PIK3CA, PIK3CD, PIK3R1, PIM1, PIM2, PLCG1, PLCG2, POT1, PPM1D, PRDM1, PRF1, PRKCB, PRKD2, PRKDC, PRPF8, PRPS1, PSMB5, PTEN, PTPN1, PTPN11, PTPRD, RAD21, RASA2, RB1, RBBP6, RELN, RHOA, RPL10, RRAGC, RUNX1, SAMHD1, SBDS, SETBP1, SETD1B, SETD2, SETDB1, SF1, SF3B1, SGK1, SH2B3, SH2D1A, SMARCA4, SMC1A, SMC3, SMO, SOCS1, SP140, SPEN, SRP72, SRSF2, STAG2, STAT3, STAT5B, STAT6, SUFU, SUZ12, SYK, TAL1, TBL1XR1, TCF3, TENT5C, TERT, TET1, TET2, TMSB4X, TNFAIP3, TNFRSF14, TOX, TP53, TPMT, TRAF3, U2AF1, UBE2A, UBR5, USP7, VAV1, VHL, WT1, XBP1, XPO1, ZAP70, ZBTB7A, ZFP36L1, ZMYM3, ZNF292, ZRSR2
Column: 41408_2024_1144_MOESM4_ESM.xlsx-Table_S3-Supplemental_Table_3_The_list_of_gene_panel_for_targeted_sequencing

Genes (38): ASXL1, ASXL2, BCOR, BCORL1, CALR, CBL, CSF3R, DNM2, EP300, EZH2, FLT3, GNB1, IDH1, IDH2, JAK1, JAK3, KDM6A, KIT, KRAS, MED12, MEF2B, MYC, NF1, NOTCH2, NRAS, PHF6, PTPN11, RAD21, RUNX1, SMC1A, SMC3, SUZ12, TCF3, TET2, U2AF1, WT1, ZBTB7A, ZRSR2
Column: 41408_2024_1144_MOESM5_ESM.xlsx-Table_S4-Unnamed_1

Paper: PMC11405412
